Paper: PMC7289043
Source: Rummagene, which extracts columns of genes from supplementary tables. Genes are given as human symbols even where the study used another organism, and not in the table's order.

Column: mmc5.xlsx-B-Focal_Amplifications-11q11
Caption: including 18 arm-level events at a false discovery rate (FDR) < 0.05 (Figure S2A; **Table S4**)  Table S4. GISTIC Analysis of Arm-Level and Focal Alterations, Related to STAR Methods
Genes (5): OR4C6, OR4P4, OR4C16, OR4S2, OR4C11

Column: mmc5.xlsx-B-Focal_Amplifications-19p13_13
Caption: including 18 arm-level events at a false discovery rate (FDR) < 0.05 (Figure S2A; **Table S4**)  Table S4. GISTIC Analysis of Arm-Level and Focal Alterations, Related to STAR Methods
Genes (18): ADGRL1, PRKACA, PALM3, CC2D1A, MRI1, C19orf53, NANOS3, BRME1, PODNL1, IL27RA, YJU2B, RFX1, DCAF15, RLN3, CACNA1A, ZSWIM4, SAMD1, ASF1B

Column: mmc5.xlsx-B-Focal_Amplifications-3q26_2
Caption: including 18 arm-level events at a false discovery rate (FDR) < 0.05 (Figure S2A; **Table S4**)  Table S4. GISTIC Analysis of Arm-Level and Focal Alterations, Related to STAR Methods
Genes (19): PHC3, TNIK, GPR160, LRRC31, CLDN11, SKIL, LRRIQ4, GOLIM4, PRKCI, SEC62, RPL22L1, MYNN, SAMD7, LRRC34, SLC7A14, EIF5A2, MECOM, ACTRT3, SLC2A2

Column: mmc5.xlsx-B-Focal_Amplifications-12q15
Caption: including 18 arm-level events at a false discovery rate (FDR) < 0.05 (Figure S2A; **Table S4**)  Table S4. GISTIC Analysis of Arm-Level and Focal Alterations, Related to STAR Methods
Genes (35): HELB, FRS2, WIF1, LYZ, SAXO6, TSPAN8, IL22, LLPH, NUP107, LRRC10, YEATS4, CNOT2, LEMD3, DYRK2, MSRB3, ZFC3H1, CPSF6, CPM, LGR5, IRAK3, CCT2, RAB3IP, PTPRB, IL26, MDM2, IFNG, GRIP1, KCNMB4, PTPRR, SLC35E3, RAP1B, TMBIM4, HMGA2, CAND1, BEST3

Column: mmc5.xlsx-B-Focal_Amplifications-17q25_3
Caption: including 18 arm-level events at a false discovery rate (FDR) < 0.05 (Figure S2A; **Table S4**)  Table S4. GISTIC Analysis of Arm-Level and Focal Alterations, Related to STAR Methods
Genes (78): SLC25A10, MAFG, ACTG1, TSPAN10, CBX8, GAA, MRPL12, SLC16A3, OGFOD3, HEXD, SLC38A10, FSCN2, FAAP100, CANT1, RFNG, LRRC45, ARHGDIA, EIF4A3, SECTM1, HGS, ARL16, USP36, SIRT7, CCDC40, FOXK2, NPB, TEPSIN, BAIAP2, PYCR1, NPLOC4, ANAPC11, CCDC137, PVALEF, PCYT2, NPTX1, SGSH, DNAH17, PDE6G, NOTUM, NARF, RBFOX3, TEX19, CHMP6, SLC26A11, CYBC1, CCDC57, ENGASE, OXLD1, MYADML2, TBC1D16, FASN, GCGR, C1QTNF1, DUS1L, CSNK1D, ALYREF, RAC3, RPTOR, ENDOV, CBX2, ENPP7, CYTH1, ASPSCR1, MCRIP1, TIMP2, RNF213, CD7, PPP1R27, LMTK1, CBX4, CARD14, LGALS3BP, BAHCC1, P4HB, GPS1, DCXR, UTS2R, NDUFAF8

Column: mmc5.xlsx-B-Focal_Amplifications-17q12
Caption: including 18 arm-level events at a false discovery rate (FDR) < 0.05 (Figure S2A; **Table S4**)  Table S4. GISTIC Analysis of Arm-Level and Focal Alterations, Related to STAR Methods
Genes (5): CCL3L3, CCL4L2, TBC1D3B, CCL4L1, CCL3L1

Column: mmc5.xlsx-C-Focal_Deletions-17q12
Caption: including 18 arm-level events at a false discovery rate (FDR) < 0.05 (Figure S2A; **Table S4**)  Table S4. GISTIC Analysis of Arm-Level and Focal Alterations, Related to STAR Methods
Genes (5): CCL3L1, CCL4L2, TBC1D3H, CCL4L1, CCL3L3

Column: mmc5.xlsx-C-Focal_Deletions-13q21_1
Caption: including 18 arm-level events at a false discovery rate (FDR) < 0.05 (Figure S2A; **Table S4**)  Table S4. GISTIC Analysis of Arm-Level and Focal Alterations, Related to STAR Methods
Genes (6): PRR20B, PRR20A, PCDH17, PRR20D, PRR20C, PRR20E

Column: mmc5.xlsx-C-Focal_Deletions-8p23_1
Caption: including 18 arm-level events at a false discovery rate (FDR) < 0.05 (Figure S2A; **Table S4**)  Table S4. GISTIC Analysis of Arm-Level and Focal Alterations, Related to STAR Methods
Genes (5): FAM90A19, FAM90A9, FAM90A10, FAM90A18, FAM90A8

Column: mmc5.xlsx-C-Focal_Deletions-19p13_3
Caption: including 18 arm-level events at a false discovery rate (FDR) < 0.05 (Figure S2A; **Table S4**)  Table S4. GISTIC Analysis of Arm-Level and Focal Alterations, Related to STAR Methods
Genes (118): TPGS1, PLK5, SCAMP4, LMNB2, STK11, PTBP1, CNN2, ELANE, PLPPR3, SPPL2B, FGF22, BTBD2, ZNF555, PALM, CIRBP, APC2, HCN2, TCF3, KISS1R, CBARP, LINGO3, NDUFS7, OR4F17, MADCAM1, ARHGAP45, ZNF554, GNG7, ZNF77, ADAMTSL5, TMEM259, C2CD4C, SLC39A3, TIMM13, PCSK4, MIER2, SMIM24, MISP, CIMAP1D, FAM174C, ATP8B3, SPMAP2, ZNF556, BSG, C19orf25, GAMT, ONECUT3, ARID3A, GNA15, MED16, DOHH, MFSD12, TLE2, PLEKHJ1, OAZ1, PIP5K1C, REXO1, RPS15, DIRAS1, HMG20B, MEX3D, POLRMT, TJP3, WDR18, FZR1, APBA3, PEAK3, CDC34, S1PR4, ADAT3, LSM7, SBNO2, ABCA7, SF3A2, EFNA2, UQCR11, DOT1L, AMH, AZU1, NFIC, GIPC3, ABHD17A, GNA11, KLF16, SGTA, MIDN, PRSS57, GADD45B, THOP1, MOB3A, SHC2, DAZAP1, CELF5, GZMM, TLE5, CSNK1G2, GPX4, NCLN, TEKTIP1, TBXA2R, MKNK2, MBD3, RNF126, POLR2E, CACTIN, GRIN3B, FSTL3, REEP6, TLE6, R3HDM4, CFD, TMPRSS9, PLPP2, PRTN3, ATP5F1D, AP3D1, JSRP1, ZNF57, IZUMO4

Column: mmc5.xlsx-C-Focal_Deletions-18q22_3
Caption: including 18 arm-level events at a false discovery rate (FDR) < 0.05 (Figure S2A; **Table S4**)  Table S4. GISTIC Analysis of Arm-Level and Focal Alterations, Related to STAR Methods
Genes (29): CYB5A, HSBP1L1, GALR1, CBLN2, CNDP1, TIMM21, TSHZ1, ATP9B, SMIM21, MBP, CNDP2, SALL3, FBXO15, TXNL4A, KCNG2, SOCS6, PARD6G, ZNF407, NETO1, CTDP1, RBFA, ADNP2, DIPK1C, NFATC1, PTGR3, ZNF516, ZNF236, SLC66A2, C18orf63

Column: mmc5.xlsx-C-Focal_Deletions-22q13_2
Caption: including 18 arm-level events at a false discovery rate (FDR) < 0.05 (Figure S2A; **Table S4**)  Table S4. GISTIC Analysis of Arm-Level and Focal Alterations, Related to STAR Methods
Genes (5): CYP2D7, CYP2D6, PHETA2, NDUFA6, SMDT1

Column: mmc5.xlsx-C-Focal_Deletions-11p15_5
Caption: including 18 arm-level events at a false discovery rate (FDR) < 0.05 (Figure S2A; **Table S4**)  Table S4. GISTIC Analysis of Arm-Level and Focal Alterations, Related to STAR Methods
Genes (230): TSPAN4, OR52H1, EPS8L2, CDHR5, C11orf16, MRPL23, ILK, TNNI2, UBQLN3, HBG2, EIF3F, OR2D2, SIGIRR, RBMXL2, OR52K2, OR52B6, OR5P3, IFITM5, KRTAP5-3, PHLDA2, RNH1, OR10A6, INS, SYT8, KRTAP5-2, OR2AG2, CD81, ADM, TRIM21, TAF10, MRGPRG, AMPD3, CHRNA10, DRD4, OR2D3, ZNF143, OR10A3, MMP26, RIC3, LRRC56, C11orf21, OR51B2, OR52D1, RPLP2, MRGPRE, OR10A5, OR52E4, OR6A2, TH, OR52E8, TRIM6-TRIM34, DUSP8, CTR9, ZNF214, CHID1, KRTAP5-6, KRTAP5-4, ANO9, B4GALNT4, GATD1, SLC67A1, RASSF7, OR2AG1, TRPM5, OR10A2, OLFML1, PIDD1, CTSD, OR56B4, OR51A2, MUC2, OR51M1, RIC8A, SLC25A22, AKIP1, OR51G2, OR51I1, ZBED5, LYVE1, IFITM3, CYB5R2, SMPD1, IFITM10, OR52N1, SIRT3, DENND5A, USP47, BRSK2, OVCH2, KRTAP5-5, CD151, OR51E2, PTDSS2, RRP8, STIM1, NLRP6, OR51Q1, UBQLNL, RRM1, DCHS1, PGAP2, OR51T1, OR10A4, TMEM9B, PHRF1, LMNTD2, APBB1, OR52E6, TSPAN32, CDKN1C, OR52W1, PPFIBP2, SWAP70, GALNT18, NLRP10, TRIM5, OR52B2, OR52B4, ARFIP2, HPX, ZNF195, TRIM34, OR51B4, CARS1, SCGB1C1, OR51I2, PNPLA2, HBE1, OR51D1, TPP1, OR51B6, KCNQ1, IFITM1, CSNK2A3, TSSC4, EIF4G2, OR52L1, OR52A5, C11orf42, ART1, ASCL3, MRPL17, TRIM6, PKP3, TOLLIP, TRIM3, NRIP3, BET1L, RPL27A, IGF2, OR52I1, KRTAP5-1, SCUBE2, TRIM22, OR51F1, OR51B5, PGGHG, OR52E2, OR51A7, OR51F2, OR52A1, INS-IGF2, CIMAP1A, TALDO1, MOB2, DNHD1, OR51V1, TMEM41B, OSBPL5, DEAF1, OR56A5, OR56A1, OR51A4, DENND2B, OR51S1, TUB, OR52K1, HBB, OR52N2, PSMD13, OR56B1, IRAG1, SYT9, TIMM10B, CEND1, TNNT3, FHIP1B, OR56A4, OR51L1, OR52R1, ASCL2, NUP98, POLR2L, TRIM68, HRAS, AP2A2, OR52J3, OR5P2, OR52N4, NLRP14, CCKBR, IRF7, OR52N5, CNGA4, SBF2, TMEM80, ART5, MUC6, MUC5B, TRIM66, OR56A3, HBD, OR51G1, CAVIN3, ZNF215, SCT, RNF141, OR51E1, NAP1L4, RHOG, CRACR2B, OR52M1, IFITM2, STK33, IPO7, WEE1, LSP1, LMO1, OR52I2, HBG1

Column: mmc5.xlsx-C-Focal_Deletions-4q35_2
Caption: including 18 arm-level events at a false discovery rate (FDR) < 0.05 (Figure S2A; **Table S4**)  Table S4. GISTIC Analysis of Arm-Level and Focal Alterations, Related to STAR Methods
Genes (117): CCDC110, SPMIP2, PPID, GPM6A, NPY1R, CENPU, SAP30, SPATA4, TRIML1, F11, ADAM29, ENPP6, ANXA10, GRIA2, TRAPPC11, ACSL1, GALNT7, PRIMPOL, GUCY1B1, TRIM60, VEGFC, DUX4, IRF2, CPE, ANKRD37, NAF1, MND1, KLKB1, FAM149A, FSTL5, SFRP2, CFAP96, CLDN22, FHDC1, MAP9, SCRG1, PDGFC, TMEM131L, CLDN24, TRIM2, FGA, LRAT, ASB5, CASP3, PALLD, SPCS3, NEIL3, CTSO, MFAP3L, FGB, ASIC5, SLC25A4, NPY5R, HELT, DCHS2, CBR4, ZFP42, PDLIM3, GK3, CLCN3, FAT1, WDR17, ETFDH, FNIP2, GLRA3, C4orf46, RAPGEF2, TKTL2, MTNR1A, SH3RF1, LRP2BP, FGG, RXFP1, KLHL2, HMGB2, RBM46, SORBS2, CYP4V2, TMEM192, HAND2, CEP44, GUCY1A1, CDKN2AIP, STOX2, FBXO8, AGA, TMEM144, SPOCK3, MSMO1, PLRG1, TLR2, SNX25, WWC2, AADAT, TMA16, NEK1, NPY2R, DDX60, HPGD, UFSP2, GLRB, DDX60L, RWDD4, FRG1, TLL1, TRIML2, RNF175, FRG2, ING2, CFAP97, TDO2, DCTD, HPF1, GALNTL6, TLR3, GASK1B, TRIM61

Column: mmc5.xlsx-C-Focal_Deletions-6q27
Caption: including 18 arm-level events at a false discovery rate (FDR) < 0.05 (Figure S2A; **Table S4**)  Table S4. GISTIC Analysis of Arm-Level and Focal Alterations, Related to STAR Methods
Genes (126): EPM2A, RNASET2, PDE10A, TAB2, ADGRG6, EZR, SCAF8, SMOC2, PLEKHG1, PPIL4, SLC22A1, PRKN, RSPH3, LRP11, PSMB1, TCP1, FNDC1, TULP4, TTLL2, PNLDC1, SYTL3, LTV1, ERMARD, C6orf118, MRPL18, DACT2, TMEM242, CCR6, FBXO30, KIF25, PHACTR2, DLL1, VIP, C6orf120, FBXO5, NOX3, SERAC1, RAB32, PACRG, AKAP12, GPR31, ULBP2, ZC3H12D, ULBP3, PPP1R14C, TMEM181, ZC2HC1B, ADGB, DYNLT1, IGF2R, ESR1, SOD2, AGPAT4, GINM1, STX11, MAS1, QKI, RAET1L, MTRF1L, SF3B5, GRM1, SLC22A3, ARID1B, ULBP1, SASH1, RMND1, UTRN, VTA1, NUP43, PRR18, GTF2H5, IYD, DCPH1, RGS17, LPA, MPC1, TIAM2, MTHFD1L, ACAT2, IPCEF1, STXBP5, ZBTB2, FRMD1, PEX3, OPRM1, CLDN20, TAGAP, AFDN, PLAGL1, RAET1E, ADAT2, FUCA2, CNKSR3, SYNE1, RAET1G, SYNJ2, PDCD2, SAMD5, PHF10, CEP43, THBS2, AIG1, PLG, RPS6KA2, PCMT1, WTAP, UNC93A, SHPRH, UST, KATNA1, DYNLT2, LATS1, HIVEP2, MYCT1, SNX9, TBP, SLC22A2, WDR27, ZDHHC14, TFB1M, FAM120B, SFT2D1, SUMO4, MAP3K4, CCDC170, TBXT

Column: mmc5.xlsx-C-Focal_Deletions-8q21_2
Caption: including 18 arm-level events at a false discovery rate (FDR) < 0.05 (Figure S2A; **Table S4**)  Table S4. GISTIC Analysis of Arm-Level and Focal Alterations, Related to STAR Methods
Genes (54): CALB1, RUNX1T1, SLC7A13, ZFAND1, CA2, NBN, ATP6V0D2, RIPK2, CHMP4C, SLC26A7, TPD52, LRRCC1, CA13, FABP9, HEY1, OSGIN2, PKIA, FABP4, RMDN1, CPNE3, RBIS, MRPS28, HNF4G, DECR1, SLC10A5, STMN2, ZNF704, CA3, TMEM64, CNGB3, PEX2, NECAB1, PAG1, IL7, SNX16, RALYL, CRISPLD1, FABP12, CNBD1, PSKH2, IMPA1, CA1, LRRC69, WWP1, FABP5, DCAF4L2, PIP4P2, ZBTB10, PMP2, OTUD6B, ZC2HC1A, ZFHX4, E2F5, MMP16

Column: mmc5.xlsx-C-Focal_Deletions-6q25_3
Caption: including 18 arm-level events at a false discovery rate (FDR) < 0.05 (Figure S2A; **Table S4**)  Table S4. GISTIC Analysis of Arm-Level and Focal Alterations, Related to STAR Methods
Genes (265): MAN1A1, RWDD1, TRMT11, PCMT1, PSMB1, MTHFD1L, QKI, CNKSR3, PRKN, CCN6, UNC93A, SLC35F1, ECHDC1, MYCT1, SCAF8, KIAA0408, CLDN20, MOXD1, CCDC170, ADGB, C6orf120, HEBP2, DCBLD1, VGLL2, HDAC2, PLG, METTL24, MPC1, EPB41L2, GPR6, FYN, PRR18, SAMD5, TFB1M, ALDH8A1, PEX7, HECA, RAET1L, MTFR2, ULBP1, ROS1, PERP, SLC22A1, GPR31, TSPYL1, GINM1, LAMA2, TMEM200A, MYB, PNLDC1, ENPP1, AKAP7, LATS1, SF3B5, FUCA2, NT5DC1, C6orf58, STX7, PHACTR2, PDCD2, REV3L, OPRM1, PLN, CDK19, RFPL4B, THEMIS, KPNA5, TBC1D32, ADGRG6, RAET1E, PPIL4, NUS1, FAM184A, FBXO5, NHSL1, DYNLT1, SLC22A2, HSF2, AIG1, PTPRK, PLEKHG1, ABRACL, ZDHHC14, UTRN, IYD, TRAPPC3L, ZC2HC1B, SYTL3, TTLL2, SFT2D1, SHPRH, ACAT2, TNFAIP3, HIVEP2, IFNGR1, ASF1A, TCF21, RPF2, AFDN, TBPL1, GOPC, TCP1, PEX3, ERMARD, SYNE1, VNN2, AHI1, HEY2, PHF10, BCLAF1, RFX6, REPS1, SNX9, DACT2, FNDC1, PBOV1, ARFGEF3, MAP7, TAGAP, ARHGAP18, SLC22A16, ULBP3, FRMD1, LRP11, WASF1, HINT3, KATNA1, COL10A1, GPRC6A, ARID1B, CENPW, NKAIN2, ECT2L, CDC40, CEP85L, STXBP5, GTF2H5, MAP3K5, TBXT, IGF2R, RSPH3, NMBR, PKIB, PPP1R14C, TUBE1, FABP7, ZBTB2, AGPAT4, RSPO3, RAB32, CLVS2, SLC22A3, SOD2, STX11, SLC2A12, CCDC28A, AMD1, RAET1G, PACRG, SMOC2, ULBP2, FBXO30, MTRF1L, HS3ST5, PDE10A, WDR27, RMND1, HBS1L, SLC18B1, DSE, VIP, SYNJ2, UST, ARG1, THBS2, TMEM242, SLC60A2, RGS17, NCOA7, GRM1, ZUP1, IPCEF1, TAAR9, TPD52L1, TMEM181, CALHM4, OLIG3, IL22RA2, PDE7B, SLC16A10, FRK, CCN2, KIF25, GJA1, ADAT2, TULP4, IL20RA, ZC3H12D, MRPL18, EPM2A, TAAR1, FAM120B, CALHM5, DYNLT2, TAAR6, CTAGE9, TRDN, LAMA4, NUP43, RSPH4A, FAM229B, TIAM2, HDDC2, TSPYL4, VNN1, GTF3C6, CEP43, SAMD3, CITED2, VTA1, TAAR5, RPS12, AKAP12, TAB2, TAAR2, ENPP3, FAM162B, MARCKS, TAAR8, ESR1, C6orf118, TRAF3IP2, DLL1, SERAC1, MCM9, MED23, RNF217, MAP3K4, MAS1, LTV1, TXLNB, MTCL3, EZR, SGK1, RPS6KA2, RNF146, SLC35D3, DDO, DCPH1, EYA4, SMPDL3A, SASH1, WTAP, RNASET2, SERINC1, TMEM244, SUMO4, LPA, TBP, PLAGL1, OR2A4, NOX3, CALHM6, L3MBTL3, CCR6

Column: mmc5.xlsx-C-Focal_Deletions-21q22_2
Caption: including 18 arm-level events at a false discovery rate (FDR) < 0.05 (Figure S2A; **Table S4**)  Table S4. GISTIC Analysis of Arm-Level and Focal Alterations, Related to STAR Methods
Genes (25): ABCG1, MX2, MX1, TFF3, KCNJ15, PSMG1, HMGN1, LCA5L, ZBTB21, C2CD2, PCP4, PRDM15, IGSF5, ETS2, FAM3B, B3GALT5, DSCAM, RIPK4, BACE2, SH3BGR, BRWD1, ERG, UMODL1, TMPRSS2, GET1

Column: mmc5.xlsx-C-Focal_Deletions-2q37_2
Caption: including 18 arm-level events at a false discovery rate (FDR) < 0.05 (Figure S2A; **Table S4**)  Table S4. GISTIC Analysis of Arm-Level and Focal Alterations, Related to STAR Methods
Genes (102): PRLH, PDCD1, INPP5D, CHRND, MTERF4, ARL4C, COL6A3, ARMC9, UGT1A9, AQP12B, HJURP, TRPM8, NPPC, IFT54, OR6B3, D2HGDH, GIGYF2, UGT1A3, DRC11, RAMP1, ALPG, AGAP1, UGT1A4, USP40, KCNJ13, HDAC4, GBX2, DIS3L2, UBE2F, DGKD, PRR21, HES6, DTYMK, PPP1R7, DUSP28, EFHD1, SAG, TEX44, RBM44, PER2, NDUFA10, ANKMY1, RNPEPL1, PTMA, FARP2, BOK, MAB21L4, PASK, SNED1, STK25, GPR35, ACKR3, NGEF, HDLBP, NMUR1, COPS7B, COPS8, SNORC, TWIST2, THAP4, UGT1A5, SH3BP4, ASB18, ALPI, ALPP, ATG16L1, UGT1A7, COPS9, GPC1, NEU4, GAL3ST2, CAPN10, NUCLEOLIN, UGT1A1, B3GNT7, ANO7, ING5, ILKAP, TIGD1, CHRNG, KIF1A, SCLY, AGXT, OR6B2, ASB1, UGT1A6, NEU2, MLPH, UGT1A10, OTOS, ECEL1, ESPNL, AQP12A, ATG4B, KLHL30, SPP2, PDE6D, LRRFIP1, PRSS56, EIF4E2, RAB17, UGT1A8

Column: mmc5.xlsx-C-Focal_Deletions-1q44
Caption: including 18 arm-level events at a false discovery rate (FDR) < 0.05 (Figure S2A; **Table S4**)  Table S4. GISTIC Analysis of Arm-Level and Focal Alterations, Related to STAR Methods
Genes (6): OR2T34, OR2T35, OR14I1, OR2T27, OR2T10, OR2T11

Column: mmc8.xlsx-KSEA-Kinase_Gene
Caption: was significant both as phosphopeptides and as phosphopeptides normalized to protein abundance (Figure 4C; **Table S7**)  Table S7. Phosphoproteome Kinase Substrate Enrichment Analysis, Related to Figure 4
Genes (199): CHUK, AURKB, LIMK1, CAMK1, GSK3A, BCKDK, SRC, PRKACB, LCK, CDK5, TGFBR2, WNK2, SYK, MAP2K7, MAP2K5, PRKCB, AURKA, PRKG1, NEK6, MYLK, PIM2, CAMK2D, CAMK2G, TLK1, MAPK15, MAPKAPK5, AURKC, KIT, PAK1, DAPK3, PRKCH, MAPK14, MAPK9, PRKD1, MAP3K10, RPS6KA5, UHMK1, RPS6KB2, PRKCD, PDPK1, NLK, ILK, ARAF, MAP2K1, PKD1, GRK7, IRAK1, TNIK, CAMK2A, PBK, NEK9, PAK5, MAP3K7, ROCK1, PRKG2, MARK2, MARK3, MOS, PRKAA1, FYN, PDK4, PRKCA, PDK2, NEK2, STK38, PAK3, PRKCE, LIMK2, CILK1, CHEK2, CLK2, MAPK8, CDK7, PRKCG, JAK3, CDK9, CSNK1E, PAK6, EIF2AK2, PRKACA, IKBKE, MAPK1, CDK2, TYK2, GTF2F1, PDK1, CAMK4, RPS6KA3, MAP3K12, FGR, PRKD2, NEK1, MARK4, MAP2K4, MAP2K3, PTK6, CSNK1A1, WNK1, LATS1, MOK, MAPK10, CSNK2A2, WEE1, BTK, AKT1, LYN, OXSR1, CDK14, MAK, PDGFRA, CDK1, IKBKB, RPS6KA1, EPHA2, ERBB4, DYRK1A, ALK, PLK2, CSNK1D, SGK1, PRKACG, MAP3K8, DMPK, PLK3, DYRK2, MAPK13, DAPK1, MAPKAPK2, PDK3, PIM3, GSK3B, CDK4, MAP2K6, STK39, PIM1, NUAK2, TTK, IRAK4, GRK2, MAP2K2, CSNK1G1, MAPK7, ATR, RPS6KA2, MAPK3, TESK1, RET, RAF1, CAMK2B, CLK3, PRKCZ, CIT, MTOR, CDC42BPA, PRKDC, MAPK11, MKNK2, BRAF, PLK1, STK10, RPS6KB1, PLK4, GRK1, ABL1, PRKCI, TBK1, MAP3K6, CDK16, ATM, TEC, NUAK1, CSNK2A1, PRKAA2, VRK1, CDK3, CDK6, PAK2, MAPKAPK3, MAPK12, PAK4, MAPK6, HIPK2, CHEK1, ROCK2, AKT2, MARK1, ITK, PRKCQ, STK3, CLK1, PKD2, EGFR, EEF2K, MAP3K5, AKT3, CDC7, TRPM7, HCK, JAK2
